Paper: PMC6812795
Gene lists read by software from the paper's tables and supplementary files (Rummagene). Names were converted to human gene symbols, whatever the organism studied; row order is not kept.

Column: pone.0224282.s002.xlsx-Social_Preference_Test-ID_Subject; pone.0224282.s002.xlsx-Social_Preference_Test-rat_ID
Caption: Dataset.(XLSX)  Click here for additional data file
Genes (7): C2, DIO2, F3, KRT3, KRT4, PSMD1, RLN2
